Paper: PMC11969319
Source: Rummagene, which extracts columns of genes from supplementary tables. Genes are given as human symbols even where the study used another organism, and not in the table's order.

Column: ALL-80-976-s003.docx-1-Gene
Genes (24): CALCA, GRP, PENK, CALCB, SST, KRT5, TUBB3, ENO2, ADCYAP1, CXCL13, ROBO2, TP63, CRH, SYP, DDC, OR2W1, SV2A, CHGA, ASCL1, CHAT, CCDC25, PPT1, SYT1, NANOG

Column: ALL-80-976-s004.pdf-0-Unnamed_0
Genes (8): ENO2, ASCL1, ADM, INHBA, UCN2, GLS, CHGA, SYP
